Paper: PMC9019055
Gene lists read by software from the paper's tables and supplementary files (Rummagene). Names were converted to human gene symbols, whatever the organism studied; row order is not kept.

Column: 42003_2022_3326_MOESM4_ESM.xlsx-Figure_2d-Unnamed_1
Caption: The Sanger sequences generated were submitted to GenBank with the following accession codes: OM96569**1**  Supplementary Data 1
Genes (27): ACTG1 CCDC141 CDH23 CIB2 DNAH11 DSPP ESPN GIPC3 GJB2 GRXCR1 HARS2 INPP4B KARS1 LOXHD1 MARVELD2 MYH14 MYO15A MYO19 MYO7A OTOF OTOG PAX8 SLC12A2 SLC26A4 SOX9 TMC1 TRRAP

Column: 42003_2022_Article_3326.nxml--Gene
Caption: The analysis of the families enrolled in the study showed that the majority [37/5**1**]  Ghanaian families with variants in known genes underlying non-syndromic hearing impairmentMYO15Ac.6011C>Tc.6551G>Cc.4216G>Ac.8065delTc.6863C>Tc.6634G>Ac.9947A>GGIPC3OTOFc.1747C>Gc.1479_ 1481delESPNGRXCR1MARVELD2KARSTRRAPMYH14OTOGc.8513G>ADSPPc.2502_2518delLOXHD1c.5050G>ATMC1SLC12A2
Genes (14): DSPP ESPN GIPC3 GRXCR1 KARS1 LOXHD1 MARVELD2 MYH14 MYO15A OTOF OTOG SLC12A2 TMC1 TRRAP

Column: 42003_2022_Article_3326.nxml--Other_HI_gene_variants_detected_that_do_not_segregate_with_HI
Genes (5): AHCY C1QBP MYO7A PCDH7 SRCAP
